Gene lists read by software from the paper's tables and supplementary files (Rummagene). Names were converted to human gene symbols, whatever the organism studied; row order is not kept.

Genes (319): ZMAT5, DCTN3, HILPDA, DPP7, SCPEP1, ADM, S100A9, BTG2, SLC30A1, RAC2, NAAA, ANXA4, SGK1, TMEM107, ZFAND5, COX4I1, LAMTOR2, NDUFC2, HK1, MGST3, CD80, MPHOSPH10, SERTAD1, NFKB1, PLAUR, NDUFV1, DPY30, GPCPD1, PAXX, HNRNPDL, CD9, CIART, VAMP8, CST3, STX8, GNG11, CD33, CTSH, FURIN, SLC38A2, SORD, MFSD12, MED4, ATP5MC3, NFKBIZ, LFNG, HLA-DRA, ICAM1, NCF4, PLEK, COX7B, IL27, ACTB, ID2, MSRA, SMARCA5, RNF19B, RPN2, STX11, PTGER4, OSTF1, LY96, FKBP11, TMEM59, MRPL22, SFPQ, RSRC2, TNFAIP2, ACAA1, NDUFS8, FCN1, N4BP1, SDHB, ACYP2, TYROBP, PNRC1, BACH1, PRXL2A, CEBPB, CARD9, RSAD2, TSR3, SQSTM1, DNASE2, CSTB, LYSET, DHRS1, TPI1, UGCG, TLNRD1, PDIA3, BIRC3, MCL1, NFKBIA, IL18, PHB1, IRF1, SDHD, RNF181, ATF3, IDUA, BHLHE40, PLAGL2, CFLAR, TMSB10, TSPAN13, ETV3, NRP2, ATF4, B2M, DDX5, H2AJ, UBB, KLF5, SELENOS, FOLR1, AIF1, ARRDC3, ZC3H12C, PDE4B, TRIB3, SRXN1, NPL, SDC2, CD48, IRF2BP2, RGCC, IL1A, DUSP6, RYBP, CCL4, FCGRT, CTSS, TNFAIP3, SOCS3, C2, NKIRAS1, MRPL34, PLGRKT, INHBA, AGA, TIPARP, MAP3K8, CD302, ITGA4, MAT2A, AKR7A2, TOPORS, MGST1, HMOX1, RENBP, REL, ITM2B, C1QA, TNIP3, ATP6AP2, SUGT1, TBK1, ARF6, ESD, ACAT1, IDH3G, RAP2B, PEA15, SLIRP, TMEM223, DBI, PPP3CC, TPM4, PRDM1, FCER1G, ACTG1, TRIB1, IFI30, SPI1, UTP3, BCL10, DUSP5, TRIM36, SKIL, GMFG, LAMTOR4, TKT, MAFF, NDUFS4, CXCL8, ENO1, DDIT3, PEPD, EIF3A, CFAP298, ETFB, DPM3, TST, GADD45B, IER3, PPIB, FMNL3, USF1, IFRD1, PSMB10, H3-3A, FOSL2, CCR1, SUSD3, AHR, TXNRD1, CD68, TALDO1, ZBTB7A, PNP, LYPLAL1, GALK1, CYP1B1, PLK2, LITAF, PTPN18, LRPAP1, ERRFI1, BPNT1, APOE, CXCR4, NFE2L1, PON2, A4GALT, ZC3H12A, KIF2A, B3GNT2, CXCL2, CFD, EDN1, HDIP1, MT-CYB, NDUFS3, CD63, LXN, C12orf57, MTIF2, CPNE3, ASAH1, AHCTF1, SLAMF7, PTGR1, ERP29, TIMP2, GGA2, PMAIP1, CD81, ZFYVE21, TEC, ACYP1, DUSP1, IMP4, CCL3L1, IFIH1, PPP1R15B, BATF3, XBP1, TSPO, PNRC2, DCXR, ALAS1, IFI6, S100A10, ATP1B1, ERBIN, BTG1, DDX3X, IFITM3, PLEKHO1, CCL5, NDUFS5, ARG1, BHLHE41, TNFAIP6, SAMD9, MT-CO2, HAGH, MRPL24, FCN2, IER5, SHFL, TXNIP, SESN3, RNF19A, BNIP3, PLK3, PELI1, ECHS1, PARK7, PCF11, TIMM13, AKR1A1, FOS, ARRDC4, STK17B, ADD3, TNFSF9, CAPG, GAPDH, GLB1, PSMB8, JOSD2, NDUFA13, BRD2, ANKRD49, EMP1, PRDX5, CD83, GGH, SPCS1, AIFM2, KDM6B, RAMP2, ARPC3, YIPF1, GSTK1, S100A11, RAB7B
Column: pnas.2201288119.sd03.xlsx-Sheet3-Unnamed_1

Genes (1501): BRIX1, MAMDC2, RPS9, TOR4A, SC5D, C3, MESD, DNASE2, APOE, REV1, EVI2B, STIP1, KDELR1, MYCBP2, ACP2, RBM47, LACTB, FOXN2, TNFAIP2, VPS4B, CSF1R, WDR55, UBE2B, TRIP11, USP16, PTGS2, PFDN2, TDG, PCF11, MGST3, REEP4, CASP8, KDM3A, NAF1, OGFOD1, C5orf24, SLC38A2, PEX26, RNF149, EP300, CTNNB1, SRPRA, NFIL3, SERBP1, SLC3A2, DESI1, NXT1, PTPN1, EED, CCDC50, RHOG, GOLT1B, SLC2A2, SAMD9, GMFG, RB1CC1, HAX1, APPL2, NRIP1, WTAP, CCDC117, RPS12, CKAP2L, BRD2, PET100, KRAS, DLD, SLC16A6, CCDC88A, NOL8, NDUFV2, RSAD2, SMC3, FBXO22, NAGK, PIAS1, GPX1, SPRYD3, PLK2, NFKBIA, CLP1, PLXDC2, PSMA2, PSMD6, CNOT4, PDCD10, RAB31, N4BP1, CD52, MRAS, ANKRD49, CIRBP, RNPC3, MANF, HIBADH, MT-ND2, PHYH, ABCF3, GPATCH11, LATS1, CHIC2, GPNMB, GRSF1, CSRP1, TXNIP, ACOT13, DYNC1I2, USP10, KPNB1, TMEM11, TM2D2, PDS5A, MRPL36, C14orf119, CLIP1, UBR2, OXR1, CHPT1, GMNN, CD200R1, RNF19A, TMC8, TNFAIP8, EMC8, CNST, DMXL2, SECISBP2, SLC31A1, PPARG, ARID4B, HNMT, RBMX2, FUT8, ECHS1, CCR1, NRBF2, FTL, GLA, SH3BGRL3, CCDC25, TET2, LIPA, WDR43, ITGB1, MDFIC, SNRNP40, DDX23, ORAI1, PRPF38A, S100A10, TUBB, WASF2, RPS18, LMO4, OVCA2, MGAT1, YTHDF2, TOPORS, SYF2, PTRH2, ARHGAP18, THOC2, RANBP2, PHF11, NKAPD1, UBC, CPEB4, GEMIN6, MED6, MFAP1, SLC11A2, TCEA1, DAB2, NDEL1, PSMD3, MAP2K7, CD37, ZDHHC6, EXOSC3, CIAO1, CFAP36, TGFBR1, PRXL2A, DDX6, UBXN4, MT-ND1, PHF20, FHIP2A, PEX13, AKR7A2, CRKL, C1orf52, SLC36A4, AURKAIP1, MRPL17, PHF3, TFAM, CDK7, FBXO11, CST3, SHOC2, ATF7IP, MIS18BP1, NOP58, PDE4B, NIFK, PARP9, FAM76A, BAZ1A, HVCN1, GID8, LAPTM5, KDM5B, MT-CO1, PPP2CA, OSBPL11, LSM2, RAB8A, KIF1B, HERC6, TRIB1, ZNF622, ARPC5L, ARMC1, TNPO3, CALM2, CD9, RHOQ, MRPL47, CYP1B1, CWC25, TAF9, USP8, ZDHHC5, RABGGTB, RBM18, OTUB1, RAB1A, SWAP70, PRDX2, C9orf78, EHF, CLINT1, EZR, COX4I1, POR, SRSF6, PSMC6, RAB11A, VIRMA, MEAF6, NAA50, CAT, CCDC186, TTLL12, LYSMD3, ECPAS, THAP11, ANKRD50, MAIP1, PRP4K, NDUFS8, NRAS, CYRIA, CORO1B, HECTD1, MDM4, STAT1, SLC30A1, PSMD7, THRB, SF3B2, CTSS, PTPN12, U2SURP, RPL11, NIPBL, EIF2B5, CD84, TNFSF10, ARF6, SOS2, PON1, PSMB3, FBXL3, LAMTOR1, PSMD14, EGR2, PGP, CSNK1A1, AKAP9, SPTBN1, TAP1, MED21, ARL6IP6, TRAPPC8, IFI44L, TYROBP, IK, PRDM1, FZD4, COA6, KLF3, CNOT7, C1QC, GLCE, SAFB, CAMLG, SRP54, ZFR, MRPS18A, PEDS1, SMCHD1, MRPL40, ANKRA2, CCT3, STRIP2, LPIN2, ARID5B, ATP5F1E, ECI2, CD68, TNKS2, SF3B3, RTCB, DDX27, IL1RAP, RCHY1, YAE1, ENTPD7, ZCCHC9, ATXN7L3B, PIP4P1, HK3, DCUN1D5, DUSP5, ID2, LTAP1, IRF3, CHCHD1, H3-3A, DUSP6, PPT1, RBM22, HNRNPH2, PLEKHO1, PSMB4, SYS1, VPS26C, LDHA, SPI1, PCNA, SLC71A2, DDIT3, RFFL, USP18, SUCLG1, SRPK1, AIMP1, TRNT1, MRPL16, ZC3H12A, TMF1, DHX9, UBR5, MPHOSPH8, ANXA7, TBK1, TUT7, CDC40, M6PR, SNRNP35, ERLEC1, GPCPD1, ARL14EP, MERTK, RBM26, ATAD2, PRDX5, PPP4R2, CCDC59, PPP1CC, IFI30, PSMF1, AZI2, PIM3, COX5A, TENT4B, POLR2D, SLC25A17, KIF2A, TRAPPC4, AKAP8, NDFIP2, DDX17, IFRD1, FAS, DCK, RRP15, WAPL, NUFIP2, YTHDF3, C2, POLR1C, HMOX1, SMPDL3B, CXCR4, IFNGR1, TMEM115, LEPROTL1, EPC1, OSER1, AUP1, ARID1A, RO60, DEGS1, YTHDC1, ZKSCAN1, CARD6, SGK1, MAML2, EPCAM, TXNL4A, RTF1, CCDC174, FAH, DCSTAMP, BRI3, MAGOH, RAB18, ADM, TRMT6, GNA15, CENPC, MARCKS, CHD8, SEC62, RNASEH2C, CD86, RGCC, MORF4L2, PPTC7, CMPK2, IFIT1, NOPCHAP1, TMEM165, VPS29, OTUD4, LGALS8, MIER1, FADD, TMEM70, ABCE1, HDIP1, SLC25A28, IRAG2, UBE2D3, ITIH5, FAM177A1, PSMB9, BHLHE40, CYB5A, PLAUR, PYGL, GPR84, PUM3, USP3, RHOA, XRN2, DHX36, ELF1, RRP36, PRPF40A, NARS1, CCPG1, IL23A, CCDC127, TMED5, PLBD2, CNOT2, CNEP1R1, RPLP2, B3GNT2, KDM1A, TRIP4, PPP2R1B, TCP1, ANXA1, CWF19L2, NFKBIE, MORC3, PRRC2C, STAG2, CD274, TUT4, RPL38, NSFL1C, NDUFB8, PNPLA8, GDE1, NBN, WIPF2, SLTM, FNBP4, EIF4E, CAPZA2, CTSZ, ETF1, SSR4, HP1BP3, SUMO2, RSL1D1, OGA, GSPT1, PTP4A2, PNPT1, TLR4, KCTD6, FNIP1, SNX11, STK17B, HERC5, SEMA4D, YY1, TMEM168, C11orf58, NBR1, SNRNP200, G3BP2, RPAP3, JMJD1C, PNPO, PLA2G2D, SDF2, PPP1R12A, CHMP4B, ESD, HSPA13, PSMB2, CYBB, HSPA4, LSM14A, TRIM25, PHIP, NOLC1, SMARCAD1, RHOH, TSPO, VPS28, ACAP2, RECQL, INO80, OXSR1, TAPBP, TSLIG1, RPS10, TMEM127, TNFRSF1A, TRIM38, ATG3, RIPK1, FKBP11, CTR9, SRP68, SOCS3, RNF103, CCNL1, PPP4R3B, BOD1L1, MYD88, C9orf72, SSBP1, AHCY, PPIG, RAP2B, ATAD1, WDR82, HBP1, GNA13, SNAPC1, ITGA2B, YEATS4, CD63, RRP1B, RPIA, RPS15, PTPN18, SAP30, KIAA2013, NSD3, MON1B, FAF2, CCAR1, CUL3, CWC22, UGP2, OSBPL9, RBX1, CCRL2, SPART, UBTD2, SH3BP2, TENT5A, AGFG1, ZBTB20, CCDC82, UFSP2, A4GALT, IRF2BP2, PECR, TAF1D, MARCO, CXCL8, ARFIP1, RPL10, MMP14, PHF5A, SUPT16H, FBXL5, RAB5A, S100A11, FCER1G, TXNRD1, EIF4A3, IL4R, ILF2, HILPDA, PATL1, PML, RNF19B, SLC11A1, TREH, ARRDC4, PIK3R5, CTSC, RNMT, NAAA, TIMM10, CLPX, PSMD12, SRP19, PRKCB, HPF1, ME2, CDC26, POLR1D, EDN1, CUEDC2, GLB1, PCM1, RSBN1L, OGFOD3, ZMYM1, AFTPH, PNRC2, FOXP1, SRSF5, FAM111B, SQSTM1, YRDC, CHTOP, MCL1, BAK1, KHNYN, BAG3, BYSL, MT-ND5, CHD9, TRAF3IP2, RBM8A, RAB2A, CTCF, ACOD1, UTP3, EIF2S1, MYO5A, DENND2D, RETREG1, BET1, PRMT9, ITGA4, PSME3IP1, GTF2A1, RNF114, DDX24, MBD2, SETDB2, NPEPPS, KTN1, PNISR, LAMP1, SMC1A, GCLM, PABPN1, ABRAXAS2, PLEKHF2, VCAM1, RBMX, ZC3H11A, MED8, CUL1, MT-CO2, PLIN2, TANK, ARID4A, MED30, LAMTOR3, ATP6V0C, RAB10, THRAP3, UBE2L6, RPS21, RPL7L1, KHDRBS1, STUB1, MATCAP2, NUB1, GABARAPL1, HMGXB4, NFKBIZ, TRAFD1, LONRF1, CRNKL1, UNC45B, DNAJC2, ANXA5, SON, FOXJ3, SH3GLB1, BTG2, LARP4, STAMBP, NMI, PLAA, COMMD5, RPL26L1, PLAGL2, AGPS, DENND4C, AHCTF1, COX6C, SLC71A1, GPATCH4, RAN, LYN, LYSET, RPL36AL, TIMP2, DOK3, PCYT1A, ELL, MX2, CAB39, MRPS33, ATXN3, DDX21, SMU1, RSRC2, TMEM92, PAK2, RABEP1, RAD21, EMG1, DNAJB9, TRIM56, PTGR3, THAP7, ARHGDIB, TRIM24, JAK2, MPHOSPH10, GPATCH3, DHX58, ARHGEF10L, SETD5, SNX16, PSMD4, SPTLC2, FNDC3B, LSM8, IQGAP1, KEAP1, HNRNPU, GNPDA1, STX3, ZNHIT1, GLUD1, ARHGEF11, MGAT4A, SPINT2, TIMM8A, DTX3, HNRNPLL, RUNX1, VCF1, MBNL1, CTNNA1, TP53INP1, BCL2A1, THUMPD3, S100A13, FNDC3A, RNF213, VPS26A, SMG1, PICALM, PSMD2, DARS1, BAZ2A, ZNFX1, EPC2, ITM2B, SRGAP1, ARRDC3, SEC24B, CDK12, SLK, ABCF1, TFEC, BCL10, CEBPZ, UBE2G1, WBP1L, SUN2, ZCCHC2, UQCR10, DHRS3, INSIG1, DDX42, GPX4, ACBD3, COA3, PPP3CC, RAB9A, B4GALT5, LCP1, C3orf38, LDLR, CD74, SAFB2, DNAJA1, EXOC1, PHAX, SAMD4A, GPR18, BMS1, FUNDC1, NUP153, SLC39A7, DPM1, MT-ND4L, LFNG, ARFGEF1, NFKB1, CTSD, VAMP8, MPP1, UBAP2L, GTF2H1, CEBPB, RARS1, KPNA2, TUFT1, DDX47, SRSF3, NSMCE1, TNIP3, PMAIP1, ZNF706, TGIF2-RAB5IF, UBE3A, GAPDH, CDC42SE1, ESF1, HMGCR, PPP1R8, NQO2, HMGN2, CNBP, ETS2, NAA20, GTF2B, SOX4, SDC4, HSPA5, CD14, BCAS2, DCAF11, TPI1, HSPD1, SF3B1, SRRM2, CD2BP2, PSMA6, XPO1, DNTTIP1, HNRNPDL, IWS1, MAP3K1, TOP2B, STX11, MIS12, TAF11, ZC3H12C, CAST, KMT2E, FURIN, G3BP1, RAB8B, CACYBP, BABAM2, DOCK11, FOSL2, ZNF24, TAGLN2, KIAA1143, GPBP1, SDC2, SFPQ, ANKRD37, ZBED1, TMEM248, ATP8B4, TBCA, SCAND1, PUM1, CHMP5, PAFAH1B1, SH3GLB2, ELOF1, NDUFA9, IKZF5, TGIF1, PARP11, ZNHIT6, THUMPD1, RIN2, TMEM134, MRPL58, HMGN3, NUCLEOLIN, MALSU1, APPBP2, IFIT5, ZNF512B, CANT1, TAPT1, KXD1, CHMP7, CDC5L, ZFC3H1, SCAF8, RPS20, TSSC4, NIPA2, YWHAZ, SCD, ZC3HAV1, RRAGC, SMCR8, DNAJB12, SMARCA5, RLIM, SBNO1, FGR, METTL1, TXNDC15, ZNF322, NAA15, HNRNPK, MT-ATP8, PSMC2, TBC1D20, MOB4, CHMP2B, UBTD1, MRPL41, SFT2D1, MED28, MCMBP, PTPRC, CHST3, STXBP3, ITPRIPL2, LNPK, CXCL2, KCMF1, SLC25A3, DNAJC13, RPS13, AIMP2, DICER1, RPS14, TMOD3, CEBPG, UGCG, STAM, SENP6, AGA, SEC22B, TRIR, TASL, IFT20, GTPBP4, COTL1, RPS16, RPS7, RBM4, BAZ1B, CYP51A1, ALDH2, SEL1L, MEPCE, TAX1BP1, NPTN, SQLE, DNAJB14, GNB4, ZBTB35, DNMT1, RIGI, KIN, TRMT10C, VMP1, RNF115, STRN3, RPS11, PDE12, ACOT4, EPSTI1, SLC1A5, H2AC20, LRRC59, UBN1, CSTB, SNX2, CHRAC1, TBC1D10B, TXLNG, S100A8, METAP2, RBM39, IER3, HNRNPM, BPTF, GTPBP8, MRPL46, ATP6V1F, DOCK10, PAK1IP1, RALBP1, CNOT1, ANKLE2, ATP6V1B2, SMARCE1, EIF4A1, LYZ, KRR1, IL13RA1, ARG1, MTDH, EBNA1BP2, ENSA, ANKHD1, MOSMO, SLC35G1, HSPE1, ADAM17, UBE2Z, ADORA2A, RAB20, LPGAT1, TASOR, PTGER4, PIK3AP1, CDKN1B, ALYREF, SUDS3, PTMA, ADRM1, ARGLU1, ZFAND2B, TUBB2B, FXR1, SLC43A2, BCLAF1, ATG101, DDX3X, CTSB, USP15, PSMA4, TMED7, LIG3, FAIM, DCP1A, ERBIN, LGMN, IRF1, EFL1, DDX18, MAPK1IP1L, CCT4, CTSF, MT-ATP6, ARHGAP12, ANKRD40, TAOK3, USF1, GCC2, COX15, SMAP2, CD83, MMADHC, CYTIP, WBP4, MRPS23, LCN2, THEMIS2, SERTAD1, TPM3, EIF2S2, LONRF3, NCOA1, PUM2, DYNLL2, PGRMC2, ATG5, MAT2B, CLK1, NAMPT, ZRANB2, PNN, HNRNPD, SS18L2, EIF4A2, NSRP1, CASP3, SH3BP5, TPR, USP36, MRPL27, SCIMP, MX1, CSK, SSB, SKIL, CTSH, CNNM4, UAP1, CREBRF, TLR2, ALAS1, USP1, SMAD4, IER5, IRF2, C21orf91, ALKBH4, DCUN1D1, UTP11, MID1IP1, VTI1B, PLK3, CGAS, TRIM22, PPP4R3A, RIF1, FDFT1, VCPIP1, C11orf68, MT-ND3, KBTBD2, SUSD6, TRA2B, PPM1G, SRP72, LGALS1, SLC20A1, IRF7, MAX, NVL, AGTRAP, TERF2IP, GLTP, ETFB, MSMO1, CD47, PELI1, TGS1, TM2D3, JOSD1, GOSR1, TFIP11, LRP10, HSPA8, DNAJC8, MAK16, CTTNBP2NL, UQCC4, DNAJA2, OGFR, PSMD1, CNOT6L, ZFP36L1, S100A6, POLR1F, BUD31, B3GNT5, TMED9, CHORDC1, CAPRIN1, TPT1, FYTTD1, NFE2L1, DUSP1, IDO1, BACH1, GFOD2, HBS1L, NUDT14, FCN2, LAMTOR5, SLC7A11, TOR1A, PNP, RC3H2, EIF3A, STX7, SPAG8, ZCCHC8, SNX6, SCAF11, TFG, ARHGEF2, CDK14, SUPT3H, NPC2, ICAM2, AHR, TRIM36, NCOA4, RPL35, C12orf57, IFIT2, NAA25, BTG1, MT-CYB, BCL6, PIK3CB, COMMD2, SRXN1, POP7, ATP5PF, EIF1AD, EIF1, BZW1, ESRRA, SP3, GADD45GIP1, MTF2, NOL7, DDI2, CIRSR, ACSL5, SLBP, SRRM1, VPS35, PON2, PSMB1, SETX, PBDC1, BLNK, CASP1, BLOC1S6, ATP6V1C1, HMGB2, PPP1R15B, CORO1A, SRSF4, TIPARP, COPB2, MACO1, RHBDD2, PFKFB3, EXOSC4, SNRPD3, C6orf120, CARD9, PLSCR1, ATF3, PSMB8, GRAMD2B, SERP1, ITPRID2, BTAF1, RPS26, RNF146, MRPL44, CEP350, DOCK8, IL1A, CCNL2, CCDC93, SAV1, CHD1, PGGT1B, ALKBH5, FCN1, ZFYVE16, RASA2, TUBA1B, CEP170, MRPL18, CAPZB, ATP2B1, PANK3, NAPRT, TMEM60, CSNK1D, OGFRL1, POLR2K, SRSF10, PLEK, SP110, ISG15, ZNF207, CNOT8, PIM1, FBXO39, LRRK2, EIF5B, SNRPD1, UBE2S, PNRC1, PLA2G7, SLU7, RPS19BP1, RBM25, HERPUD1, RAB32, FCGRT, HNRNPR, U2AF1, TSLIG3C, NASP, XBP1, TBC1D5, DCXR, CWC15, KLF5, MSH2, MTRES1, ZFAND5, ATP1B1, PTBP3, EAPP, MED4, BHLHE41, SLC35A1, NUP50, HMGCS1, WASHC4, CDC42EP3, SENP5, ZNF638, DDX5, PSMA7, NOL11, AIF1, RPSA, SMNDC1, COQ10B, HACD2, FKBP8, GSR, NOC3L, WAC, NUS1, MRPS18B, TMEM50A, MAP3K8, USP9X, RASSF4, MCRIP1, WHAMM, GGNBP2, TREX1, MT-ND4, RBM19, PSMA3, COPB1, TPM4, RAC2, ABHD17B, ZCWPW1, MORF4L1, CFD, YWHAG, RELL1, FXYD6, PPP2R2A, FBXW11, TXNL1, SLC39A6, MRPS24, SLC61A1, MED1, DNTTIP2, LIMA1, MT-CO3, SERTAD3, CFLAR, POLR3D, DSC3, CTNND1, ZC3H15, WSB1, UTP23, MAP7D1, P3H1, RGS4, INPP5F, SNW1, RAB22A, GIMAP8, CYB561D1, TBC1D15, TMED4, RSBN1, PSMD13, PARP12, RASGEF1B, TMSB10, GAPVD1, TOB2, USP25, RIT1, ANKRD13A, CSNK1G3, CBLB, ITGB2, BIRC3, RESF1, ENPP4, RBM6, IFIH1, UBE2W, SNX9, SPRED1, NFE2L2, TIMM8B, TAF7, CLTA, NCK1, PJA2, KIF5B, NKG7, RBM5, DCAF12, FYRD1, SUPT6H, UBAP1, PPP1R11, TLNRD1, SLC25A36, EXOSC9, DPM2, CIART, RAB35, TOR1AIP1, NOP56, CGGBP1, CDV3, TP53RK, C1QA, SELENOS, BRD7, IQGAP2, RAB7B, NCBP2, MAT2A, ATP13A3, FSAF1, PHF20L1, CEP44, RNF13, POLR1G, OCSTAMP, TECR, C1orf174, PIK3R1, KIFBP, HIF1A, ACO2, C6orf62, ATF4, MED13, PRDX6, MED31, CYP27B1, PSMA5
Column: pnas.2201288119.sd03.xlsx-Sheet3-Unnamed_10

Genes (1381): PNPLA8, PPP1R12A, TNFAIP3, CHMP2B, ARPC5L, STAT2, DNAJA2, SLC11A1, ZRANB2, AGFG1, WTAP, MT-CO1, NDUFA9, FAM76A, PPP2R2A, IFITM3, SNRPA1, RALB, TIMM8B, SF3B1, RNF149, DDX24, TAGLN2, NOL7, LAMTOR5, HK2, MED31, TMED10, ZFYVE16, ANKRD13A, S100A6, SNX6, PAQR8, TRMT6, MED1, ZDHHC5, RBMX2, RILPL2, DDX3X, SETX, SRSF7, HSPA4, CHCHD1, TASL, PSMB2, ABCE1, ZCCHC2, CAPRIN1, TRIP11, UFM1, RTF1, C1QC, IFIH1, EHD4, TASOR, ZNFX1, TLR4, SSR3, MRPL35, AFF4, VMP1, PPP2CA, SWAP70, BRWD1, RASA2, DARS1, GTF2A1, MT-CO3, CNOT4, SAFB, ZC3H12A, BCL10, PLEKHF2, GPX4, FOXP1, STX11, U2SURP, PHACTR4, STXBP3, TMEM92, TSPO, CEBPZ, MRPL47, IKBKB, MT-ND5, TLR2, GPR18, TRAFD1, NME2, CCDC82, EIF2S1, TFG, ZBED1, CDC42EP2, SERP1, NAMPT, GLTP, DUSP2, HSPA5, UBE2K, CKAP2L, UBR5, NPAT, TPI1, CIRBP, DDIT4, MED13, CXCL8, BTG1, SLC25A3, TNFSF10, PSMB9, MT-CO2, STK4, TRA2B, WASL, GPAT4, TNPO3, SLC43A2, CST3, C6orf62, CGAS, RPS7, BDP1, DENND4C, HSPA8, PSMB8, RFFL, TIMP2, CHD9, HSPH1, SKAP2, CUL1, TOP2B, LACTB, NSFL1C, XRN2, GSR, ETF1, ZNF106, HNRNPD, ZNF24, CAPZA2, NR3C1, TGS1, UQCC4, COX6C, SMARCC1, ARPC2, C3orf38, TMSB10, PARP11, VPS18, ATP5F1E, PABPN1, CNOT6L, COX4I1, TSLIG1, SDC2, MAT2A, RNMT, MT-ND1, NOPCHAP1, DOCK10, COXFA4L3, EAPP, SDE2, OAS2, COMMD6, THAP5, HERPUD1, SH3BGRL3, LRRC42, CD14, METTL1, TXNIP, TUT7, SFSWAP, SMCR8, CD74, TNFAIP2, PCF11, RPS13, GLRX2, CXCR4, UBAP2L, BCL2A1, TBK1, TOPORS, PFDN2, CHMP7, CSNK1A1, CASP8, CENPC, GGNBP2, SAFB2, IL27, DRAM2, RAB8A, TUBB, G3BP1, TAPT1, AHCTF1, KDM5B, GID8, ZC3H11A, GATAD2B, NCOA1, NUFIP2, ETFB, ARHGAP5, KIN, YY1, TXNL1, SRP72, TRIM22, NVL, ARHGAP18, CDK7, ATL3, CHSY1, WDR43, USP15, A4GALT, CYP1B1, ZFAND2B, MCMBP, CHTOP, ISG15, TNFAIP8, GADD45GIP1, RAB1A, POLR3D, UTP3, TMEM115, CD84, XBP1, CHIC2, ZNF322, NFYB, WSB1, IFIT5, ADORA2A, MDFIC, DDX60, FAM111B, ACOD1, SCAF4, RGS4, TGFBR1, ACER3, CNOT1, RPS18, LSM2, PDCD10, SON, CDC26, DDX17, BRI3, IL13RA1, DTX3L, AKAP9, S100A13, ARRDC4, WAPL, ALKBH5, DMXL2, MNDA, DOK3, PIP4P1, ANXA1, SLC39A6, ZNF292, PRDX5, ECD, CWF19L2, TXLNG, KRAS, STIP1, CLTA, EIF1, PGRMC2, RSBN1, STAMBP, DUSP5, DOCK8, FLI1, NAF1, LTAP1, RAB20, ZFAND5, C1QA, PRKAR1A, SCD, TERF2IP, NOLC1, ELF1, RNF13, UQCR10, ZNF146, ATP6V0C, RNASEH2C, PUM3, PDE12, METAP2, GOSR1, GGPS1, SHFL, MDM2, TRIB1, RNF19A, CNOT7, MID1IP1, SNRPD3, CFLAR, TPM3, CLP1, RSAD2, SLC25A28, COX15, LARP4, SUSD6, RAD21, PJA2, RAP2B, WBP4, TM2D3, UBE2V1, THUMPD3, ARL14EP, PML, ELL, ACSL5, KXD1, ISG20, M6PR, LRRC47, SRSF6, GPBP1, MPHOSPH8, TAX1BP1, IK, PYGL, TAOK3, ARID5B, HSD11B1L, GTF2B, PRXL2A, BAK1, DNAJA1, SF3B2, RSRC2, THAP7, ETV7, KLF5, CSRNP1, MEPCE, CHPT1, POLR1C, ARF6, SETDB2, PCM1, NRIP1, C1orf52, LITAF, BUD31, LGMN, HSPD1, PRDM1, TXNRD1, TMED7, UBE2G1, SBNO1, PLAUR, NOP56, NFKB2, PSMD6, RNPS1, C9orf72, PHYH, CTSD, TMEM156, SLC71A2, DUSP1, WDR48, CCDC88A, C5orf24, BRMS1, IFIT2, FOSL2, TEC, ZC3H15, DNAJC8, B2M, SLC25A36, SUDS3, SRSF4, TM2D2, TGIF2-RAB5IF, ARID4A, MGAT5, SQSTM1, NSRP1, AHSA1, IL10RB, SRXN1, STUB1, PHF5A, BMS1, SPI1, ZBTB20, PTPN6, CBX5, CCT4, TRAPPC8, COMMD5, CHD8, RPL36AL, MTRES1, ACBD3, NOL8, RAB2A, CYBB, RPL22, RBM25, ICAM2, MRPS25, HNRNPLL, HERC6, UBR2, MT-ND3, RIT1, NFKB1, KIF1B, IRF2BP2, DDX21, SMARCA4, PSMF1, RIPK3, MIS12, RPL19, KIAA2013, UBE2B, EHD1, MFSD11, MAP7D1, ANKRD17, LIG3, SLK, PRDX6, SOCS3, ILF3, RBM4, DDX23, LSM8, TYROBP, SS18L2, FCN1, TLK2, TRMT112, ATF7IP, TAB2, ZNF207, MARCKS, TMEM127, ANKLE2, TSSC4, NOC3L, BLNK, ATP5MC3, MAIP1, AGA, CRNKL1, KIFBP, FADD, SETD5, MGAT4A, MORC3, TRIM38, CGGBP1, STAG2, STAT1, IDO1, MDM4, RBM26, SERBP1, NPC1, BRD7, PTPN12, EIF3A, APPBP2, CNDP2, SMAD4, ZMYM1, MT-CYB, ATF3, SHOC2, UBTD2, PSMD1, C9orf78, ZNF800, CACYBP, LCN2, CTSS, TIMM29, SNX2, CWC15, RAC1, OGFRL1, CASP1, SCAF11, TNKS2, RSL1D1, WAC, PRELID1, IL1A, CD83, SRPRA, B3GNT2, CCR1, PARP9, RPS11, ITM2B, GIMAP8, FBXL5, YRDC, COQ10B, YEATS4, SNW1, BACH1, MRPL16, DNTTIP1, MTF2, FOXN2, RPLP2, CCDC174, BET1, MERTK, CDC42SE1, THYN1, UBC, RESF1, RNF103, NUB1, CTSZ, WASHC3, PIAS4, POMP, PATL1, FNDC3A, UTP23, ANKRD49, ZCCHC8, MYO5A, PBDC1, GRB2, FBXW11, TXNDC9, IRF7, LIMA1, RAB32, KLHL36, CDC40, NAA50, MON1B, THRAP3, CLINT1, SRRM1, GAPDH, ATAD1, EIF2B2, PPP1R8, KDM1A, CANT1, RPS15, TFEC, DENND2D, APOE, EIF1B, REL, ITPRIPL2, ENSA, TAP1, ANKRD12, PSME3IP1, SLC16A6, MYO1G, EBNA1BP2, MAX, EIF4A3, KPNB1, NAA20, CHMP5, MT-ND4, PLEK, UBXN4, IL4R, WDR33, KRR1, CMPK2, SRSF10, PDXK, RCHY1, MRPL36, TBC1D10B, AFTPH, SOS2, DNTTIP2, POP7, CTCF, TMED4, HMGB2, PNPT1, SERTAD2, STAM, RPL6, RAB7B, VPS26A, NUP153, C11orf58, PPP3CC, RAB10, TTF1, PTGR3, STRN3, SFT2D1, EIF2S2, CDKN1B, TXNDC15, SGK1, NR1H2, SLC61A1, PIK3R1, MLX, SKIL, FBXO39, OXSR1, MAFG, TNFRSF1A, RRP15, PLAC8, STX3, IRAG2, DDOST, CCRL2, RWDD4, MIER1, GEMIN6, RIGI, SNRNP200, PPP4R3B, MORF4L2, CWC22, RPS20, FYRD1, RNF169, MSRB1, LAMTOR3, GRAMD2B, PHAX, PHACTR1, ORAI1, RPL11, RPAP3, VIM, ATP2B1, TNIP1, ARID1A, LYSET, SPRED1, PSMB1, GFOD2, SH3BP2, NFE2L2, LAPTM5, TMEM165, UBE2D3, HNRNPR, YAE1, CCNG2, SRP19, CCDC127, RBM39, ATP6V1B2, RPL7, GPX1, VRK2, KEAP1, CSTB, CDV3, EHF, SMIM3, FERMT3, C6orf120, PSMB4, TARS1, HPF1, NUDC, HSPE1, HVCN1, GPATCH11, SLC30A1, MRPS12, CCT3, RPSA, PARP12, PIK3AP1, SNRNP35, EXOC1, JMJD1C, UNC45B, CSRP1, HBP1, BCL6, TP53RK, RANBP6, RTRAF, H2AC20, SLC2A2, RSBN1L, NRDC, PPP4R3A, SIAH1, RASGEF1B, RPL35, PPP1R15B, SEC62, MMP14, SDHAF1, DENND10, RPS19BP1, CNEP1R1, IFI44L, RPL21, GPATCH4, SNX16, SRSF5, PSMA3, UBAP1, FSAF1, CEP170, SLC35A1, LRRFIP2, PRPF40A, RARS1, MRPL44, KLHL24, CDK4, MALSU1, CWC25, RGCC, B3GNT5, SRP68, HNRNPDL, PDS5A, RPL26L1, RMP64, G3BP2, KPNA2, PMAIP1, TOR1AIP1, TCIRG1, BIRC3, TENT4B, GTF2H1, EVI2B, COQ2, TXNL4A, LMO4, ZNF706, SEMA4D, LAMTOR1, B4GALT5, TMOD3, TFIP11, ARRDC3, BYSL, EPC1, LAMP1, HIF1A, NFIL3, USP16, QKI, CUL5, SMNDC1, SMPDL3B, GTPBP8, MT-ND2, PIM3, NFE2L1, RPS16, TMED5, CDC5L, GDE1, IER5, TRAPPC4, SH3GLB1, MESD, PLK2, MRPL58, ABRAXAS2, DPM2, UTP6, CHD1, HBS1L, RIPK1, MORF4L1, TRIP12, MFAP1, MXD1, RPL38, SLTM, MRPS18B, TRMT1L, CYP27B1, SUPT16H, TFB2M, TOR4A, IRF3, C12orf57, ENY2, VPS4B, RPS10, OSTF1, RALBP1, CCDC59, SC5D, URI1, HNRNPH2, TAPBP, TOB2, RPS21, TRIM24, ARHGEF10L, SPART, LRRK2, PPARG, SAV1, EMC8, RAB8B, TMEM243, REC8, OTUD4, PELI1, RPL10, PTPRC, LONRF1, EBI3, SLC30A6, DIAPH2, NIPBL, NXT1, FNBP4, CD47, SDCBP, TMEM70, SH3GLB2, POLR2D, CASP10, PRPF3, CARD6, EDN1, RB1CC1, WIPI2, CNOT8, GMNN, SECISBP2, LEO1, RASSF4, FHIP2A, WDR82, UBE3A, SCIMP, ATG101, SRRM2, MX1, TDRD7, GPATCH3, MRPS24, ALAS1, PNN, PTRH2, ADM, ZBTB35, MRPL17, PNRC1, NSD3, SLC38A2, ATP13A3, TIPARP, PARP3, TENT5A, ZBTB7A, MAT2B, UBP1, CHRAC1, ZFP36L1, MGAT1, ESF1, ZFP36L2, CCPG1, DPM1, N4BP1, DNAJC13, ANXA5, RPS26, NFYA, TAPBPL, TRIR, MOSMO, EGR2, TXLNA, RLIM, BRD2, ZFC3H1, USP8, RNF19B, C11orf68, STK17B, CCDC25, PUM2, RHBDF2, TET2, DDX18, RPRD2, CEBPG, IRF2, NFKBIE, RABGGTB, TLNRD1, PPP1CC, USP18, VCPIP1, BCLAF1, HSH2D, RBPJ, PTPN9, USP36, PGRMC1, SGPL1, VPS29, C3, KMT2E, INSIG1, YTHDF2, USP1, VCAM1, EIF4A1, RPL7L1, ALYREF, ARHGAP12, BHLHE41, P3H1, CD63, PSMD7, TAF7, PRKAB1, ENPP4, MED6, VCF1, ERLEC1, ADAM17, GAPVD1, CCDC93, MAGOH, SACM1L, IFNGR1, KTN1, MIS18BP1, DUSP6, PLIN2, JAK2, SNRNP40, CD9, CAPZA1, CCDC107, FAS, NIFK, ITPRID2, ACAP2, PRP4K, TNFSF13B, COMMD3, SMCHD1, GPCPD1, FXR1, FUNDC1, FBXO11, SNRPD1, TRMT10C, POLR2K, CHORDC1, MED7, WDR55, ABT1, SRGN, NAAA, TIRAP, ZNF638, CCDC50, TMF1, PSMC5, OGA, ANKHD1, ATF4, MRPL41, CEP44, MAPK1IP1L, DDX27, IFIT1, WASHC4, UBE2V2, RPS9, WHAMM, CCT2, MAP3K1, NXPE3, FZD4, PRPF38A, SERTAD3, BZW1, NCK1, ZC3H13, SELENOS, UNC93B1, LRP10, SAP30, HNRNPM, UBN1, TAF11, FKBP4, OSBPL9, NARS1, FCN2, SSR4, NRP2, IER3, IL1RAP, U2AF1, NRBF2, RASA1, HMGCS1, GNG11, RUNX1, PLK3, TRIM25, TMED9, APOBEC3B, SNAPC2, TCEA1, TBC1D20, CD200R1, ARMC1, IRF1, DNAJC2, SP3, AIMP1, MOB4, ZFR, CCAR1, AGTRAP, MACO1, PPIG, ATP6V0B, YWHAH, MED21, PEX16, DCAF11, MBNL1, PAFAH1B1, HILPDA, SLC71A1, RHOG, COTL1, PIM1, FBXL3, MTREX, HMGXB4, NKAPD1, SSBP1, PSMD4, TNIP3, RRBP1, CTTNBP2NL, EIF1AD, SP110, DNAJB9, RNF214, CDC42EP3, RTCB, ERBIN, NFKBIA, CASP3, POLR1D, RHOQ, LPP, C14orf119, PNISR, ZCCHC9, EIF4E, TSR3, PNPO, TREX1, PHF20, NUFIP1, HNRNPU, ALKBH4, TAF1D, RPS3A, PLAGL2, DDIT3, RRAGC, RAB11A, NAT9, RPIA, AURKAIP1, RNF146, PSMA5, S100A10, OSBPL11, NUDT14, UBB, PEX26, MTDH, SLC11A2, SLC39A7, OGFR, RPS6KA1, SMARCA5, PEX13, CD86, ZNF622, SLU7, BRIX1, DEGS1, DNAJB14, MX2, GCC2, APP, PNRC2, ANKRA2, SOX4, LSM6, NOL11, NDFIP2, SAMD9, ID2, PRRC2C, NDUFV2, OSER1, JAK1, LYSMD3, BHLHE40, UBE2L6, MYCBP2, RAB35, SDF2, SLBP, SHC1, FTL, NBR1, RBX1, WAS, SUMO2, TIMM10, ASRGL1, HMGN2, SRSF3, CD274, RBM18, SPPL3, SERTAD1, TAF5L, SCAF8, LENG1, TPT1, GOLT1B, PSMC2, PHF3, RPS12, CCDC186, BAZ1A, PSMD12, RRP1B, PRPF8, TMEM50A, PSMC6, PSMA2, MED30, FAF2, VTI1B, OGFOD1, SUGT1, ITSN1, POLR1G, GLA, LGALS8, SPTLC2, VPS54, HMOX1, MYD88, HECTD1, CAMLG, NUP50, RBM8A, PUF60, TCP1, SOCS4, TDG, UGCG, IFRD1, PTPN18, SDC4, EPSTI1, MATCAP2, DNAJB12, RAB18, GSPT1, SENP6, SEL1L, RBM5, SQLE, BTG2, ARL6IP6, ZFPL1, SMC3, PLAA, C21orf91, IWS1, UTP11, DHX58, ATAD2, ABHD17B, KDM3A, NAGK, CDK12, PRDX2, ETS2, RAB5A, CEP350, NMT1, GNA13, PHF11, SMAP2, ATP6V1C1, RHOH, INO80, SUCO, FCGRT, LDHA, IFI44, CALCOCO2, PARVA, PTP4A2, TMEM87A, CHMP4B, CEBPB, RANBP2, HMG20A, PSEN1, LGALS1, LFNG, RXRA, MARK2, ATG5, EMILIN2, DDX5, TMEM60, LYN, TGIF1, PPP4R2, DCUN1D5, NASP, RAB9A, PLSCR1, SCAND1, TPR, DNAJC1, CALM2, HERC5, PTGER4, SMU1, POLR1F, ELF2, MED8, SUPT6H, FXYD6, BPTF, PPM1G, MRPS18A, TUBB2B, ANKRD37, NPC2, STAT3, SMARCE1, YIF1A, FDFT1, NBN, SRPK1, PTBP3, RBM19, SNX10, CD53, NMI, MRPL34, BCAS2, BAG3, ARL5B, YTHDF3, ICAM1, DCAF1, EPC2, IFNGR2, DAXX, PGP, TBC1D15, MT-ATP6, ENTPD7, DRG1, SLC45A3, BCL3, EXOSC3, ARGLU1, TMEM11, IFT20, PDE4B, DYNC1I2, EXOSC9, RAB31, GOLGA5, PON1, RRP36, MAK16, ITGB2, AIRIM, SFPQ, EIF5B, CCNL1, CIRSR, DCUN1D1, SLC25A33, ILF2, TRAF3IP2, KHNYN, TFAM, PFKFB3, YTHDC1, PRMT9, ACP2, CAPZB, ATXN7L3B, USP3, SYF2, OVCA2, BST2, DICER1, RHOA, ARID4B, PTPN1, ATG3, RNF115, XPO1, MED4, PLEKHO1, VAMP8, THEMIS2, BAZ1B, MPHOSPH10, FCGR1A, GPR84, LYZ, USF1, MBD2, MCL1, ZEB2, EIF4A2, RPL5, NCF1, RNF213, KIF2A, GSK3B
Column: pnas.2201288119.sd03.xlsx-Sheet3-Unnamed_19

Genes (329): BIRC3, TRIM22, CXCR4, PFKFB3, MT-CYB, RPL5, IL10RB, SLC11A2, RAP2B, MT-ND4L, TAP1, LITAF, ZFP36L2, MAP7D1, RPS12, BRI3, RPL7, IWS1, ARF6, WTAP, NXT1, KDM3A, GPBP1, ATAD2, VPS29, SQSTM1, IFIT2, ICAM2, RBM8A, SPART, TAX1BP1, THRAP3, PSMD12, REL, PLEK, LRP10, GOSR1, ITPRIPL2, PSMD7, BHLHE41, PRDX2, IRF2BP2, CDC5L, ATP6V0C, SERBP1, ZNFX1, PSMB1, CDV3, NAMPT, TBC1D20, ID2, COX6C, ATP6V1B2, DDIT3, CDKN1B, RPL22, SRSF10, SMC3, AHCTF1, TXNRD1, EIF4E, ITM2B, CCNL1, DDX17, HMGB2, TRA2B, DNAJC2, HBP1, IRF7, MX2, HERPUD1, CDC26, CCR1, IFNGR1, PTPN1, CA14, BRD2, PNRC2, NFE2L2, S100A6, RPL10, SMCHD1, TPM3, EIF2S2, WSB1, YY1, HMOX1, OSBPL11, TRIR, B3GNT5, BCAS2, TXNL1, WAPL, IFRD1, CMPK2, MORC3, FBXW11, PIK3R1, C11orf58, TPM4, CD84, BCL2A1, RNF13, PHAX, PDCD10, SKIL, DDIT4, RNF213, RSRC2, CALM2, MT-ND1, EIF3A, ZFAND5, CSTB, IFIT1, SNX2, DNAJB9, DNAJA1, HSPA8, RHOH, YWHAZ, MT-ATP6, EIF4A1, MAT2A, MT-ND2, SAFB, CD52, ARPC2, RPS3A, ZC3H15, PML, PRRC2C, MCL1, CWC25, LGALS8, MT-CO3, LYZ, TNFAIP2, CAPZB, EEF1A1, UTP23, CYP1B1, B4GALT5, LYSET, POP7, TOR4A, SFPQ, DNAJB14, TXNIP, IFIH1, PLAUR, AGFG1, EMILIN2, AKAP9, TLR2, RNF19A, ABHD17B, SLC38A2, YTHDC1, MYO5A, CDC42EP3, MT-ND4, ATXN7L3B, TLN1, RPS21, DOK3, TAF1D, SRXN1, MED8, CCDC88A, NFE2L1, ARGLU1, SLC25A28, SELENOS, SERTAD1, GAPDH, YTHDF2, ZFC3H1, MT-ND5, PLEKHO1, RBM39, RPS15, HSD11B1L, PPP1CC, C3, MORF4L1, TNFSF10, RGCC, RAB5A, GRB2, PTP4A2, KMT2E, DOCK10, RPS18, CHMP4B, PPARG, SAMD9, CYBB, RPL38, PIM3, RPS7, BACH1, SGK1, MT-ND3, UGCG, RPL37, TSPO, DDX3X, PAFAH1B1, MRPL17, CHD1, RIGI, TRAPPC4, UBE2G1, LDHA, SYF2, FBXO39, SNW1, RPL35, RSAD2, FTL, ACP2, IRF1, ZC3H11A, CST3, ZCCHC2, STX11, LGALS1, LIMA1, KXD1, BHLHE40, MTDH, WDR43, BAZ1A, STAT1, TMF1, ARID4A, COX4I1, ETS2, RASGEF1B, RPSA, PNRC1, MT-CO1, MARCKS, S100A10, DNAJC15, COMMD5, TMEM11, STK17B, PRP4K, SAP30, IFIT5, PNPLA8, RNF146, RTCB, PTPRC, TM2D2, PNN, SNRPD1, RPL11, SMPDL3B, LCN2, RPLP2, FADD, ARID4B, MX1, RPS9, RAB8A, DCTN2, GLA, MT-ATP8, MT-CO2, U2SURP, NUP50, MED4, RPS13, NFKBIE, TLR4, DENND2D, CFLAR, TREX1, SRRM1, ATF4, HNRNPDL, NCK1, NOLC1, TMSB10, SPI1, NFKBIA, CEBPB, SPTLC2, RBX1, RPL6, UBN1, FAM111B, RPL30, H2AC20, IK, CKAP2L, PLIN2, EIF1, PPP4R2, SON, RPL21, ISG15, VMP1, ATP5MC3, DUSP1, IDO1, VPS4B, PTBP3, HSPA4, CD14, DEGS1, RPL7A, PTPN12, SSR4, BTG1, NMI, PTGER4, APOE, SUSD6, CEBPZ, CD83, ELF1, N4BP1, CD9, MOB4, UBE2D3
Column: pnas.2201288119.sd03.xlsx-Sheet3-Unnamed_28

Paper: PMC9171760 (part 6 of 8)
